Source: Rummagene, which extracts columns of genes from supplementary tables. Genes are given as human symbols even where the study used another organism, and not in the table's order.

Genes (5): SLC6A19 SLC38A1 SLC7A5 SLC7A9 SLC7A1
Column: main.nxml--Solute_carrier
Caption: Briefly, specific amplicons were targeted and amplified by using specific primer sequences (listed in **Table 4**)  Primers sequence and information used for real-time PCR analysisSLC6A19SLC7A9SLC38A1SLC7A5SLC7A1

Paper: PMC8318993
